Paper: PMC11297139
Source: Rummagene, which extracts columns of genes from supplementary tables. Genes are given as human symbols even where the study used another organism, and not in the table's order.

Column: 41467_2024_51050_MOESM4_ESM.xlsx-ARID1A_EWS_codependent-DRAXIN
Genes (373): AAMDC, AARS1, ABCB6, ABI3BP, ACTA2, ADAM19, ADCY6, ADGRG6, ADORA2B, ADRA1D, AHNAK, AHNAK2, AIMP2, AJUBA, AK5, AKAP12, AKR1C1, AKR1C2, ALX4, AMIGO2, AMOTL1, ANGPT1, ANKRD50, ANO4, ANTXR2, ANXA6, AOX1, AP1S2, APCDD1, APELA, ARHGAP20, ARHGAP29, ARID5B, ASPH, ATF3, ATP1B1, BACH1, BARHL2, BCL10, BGN, BLOC1S2, BNIP3, BRIX1, BTD, CALD1, CASD1, CCDC171, CCN1, CCN2, CCND2, CCNJL, CD59, CDCA7, CDH13, CDH6, CDK6, CEBPB, CENPF, CFAP119, CHAC2, CHCHD4, CLDN1, CLUH, CNKSR3, CNN3, CNTNAP1, COL21A1, COL3A1, COL5A1, COL5A2, COL6A1, COL6A2, CPXM1, CRABP1, CREB3L1, CREB3L2, CRLF1, CRMP1, CXXC5, CYP1B1, CYP27C1, CYTH3, DAB2, DACT2, DCLK1, DCLK2, DCLRE1A, DDAH1, DDX21, DGKB, DKK1, DKK2, DLG2, DLX2, DOCK2, DPYD, DPYSL3, DSE, DUSP1, DUSP26, EDNRA, EFEMP2, EHD3, ELOVL6, EMG1, EMP1, ENPEP, ENPP3, EPHA2, EPHA4, EPPK1, EPS8, EREG, ERGIC1, ETS1, ETS2, EVA1A, EXOC6B, EYA4, F2R, F2RL2, FADD, FAM114A1, FBN1, FCGRT, FDX1, FEN1, FKBP4, FNDC3B, FOSL2, FRK, FSTL1, FXYD5, FYN, GAB2, GADD45B, GALNT2, GART, GAS2L3, GDF10, GFRA2, GINS3, GLG1, GLIPR1, GLIPR2, GLIS2, GMNC, GNG12, GOLGA2, GPR160, GPR174, GRAMD1B, GRPR, GSTM4, GUCY1A2, GYG1, GYG2, HBP1, HEATR1, HEATR3, HERPUD1, HEXA, HNRNPA3, HSD17B2, HSPA9, HSPD1, HSPH1, HTATIP2, IFITM2, IGFBP2, IGFBP7, IL17RD, IL1RAP, ITGA11, ITGA4, ITGA5, ITGB5, ITGB8, ITGBL1, ITM2C, JAG1, JDP2, KANK1, KCNAB1, KCNE3, KDM5B, KDSR, KIT, KITLG, KLHL13, KMO, KRT18, KRTAP4-9, LAMB1, LAMC1, LASP1, LDB2, LGALS1, LIMA1, LIMS2, LIN7A, LMNA, LMO7, LOX, LRFN5, LRP1, LRRC17, LRRC8C, LRRC8D, LYAR, MAB21L3, MAFB, MAGED2, MAP2, MBD3L3, MCM9, MEIS3, MFAP2, MGST1, MIX23, MKKS, MMP16, MMP19, MORC1, MR1, MRC2, MRPS28, MRPS9, MRS2, MTPAP, MTUS2, MYOF, NALCN, NAV1, NCR3LG1, NEB, NEFL, NEFM, NEGR1, NEK2, NES, NET1, NID2, NIP7, NOTO, NPC2, NR0B1, NUCB2, OCLN, OGN, OLFML2A, OLFML3, OPTN, ORC6, OSBPL9, OSTF1, P4HB, PABIR2, PARM1, PARPBP, PCDH18, PCOLCE, PCSK2, PDSS1, PDZD2, PFAS, PFKFB3, PIGW, PJA1, PLK2, PLS3, PNO1, POMT1, POP1, POSTN, PRAC1, PROC, PROKR1, PRR5L, PSAP, PTGFR, PTTG1, PTX3, PXDC1, QSOX1, RAP2B, RASGRF2, RBPMS, RECK, RET, RFTN1, RGS2, RGS7BP, RIPK4, ROR2, RSPO3, RUNX2, S100A11, SCARA3, SCLT1, SEMA3B, SEMA3C, SEMA3F, SFXN3, SGK1, SH3GL3, SH3PXD2A, SLC1A4, SLC2A13, SLC35F3, SLC6A15, SLC7A2, SLCO3A1, SMPD1, SNAI2, SNX25, SPP1, SPRED3, SPRY3, SRSF1, SSR2, ST3GAL5, STC1, STEAP2, STING1, STK17B, STK32B, SUSD4, SYDE2, SYNM, SYT11, SYT12, SYT14, TAFA5, TAGLN2, TBC1D1, TBC1D15, TCF7L1, TENT5A, TFPI2, TGFBI, THY1, TIMP4, TMEM263, TMOD3, TMSB4X, TMT1A, TMT1B, TNC, TOX2, TP53INP2, TRHDE, TRIM35, TRMT6, TSPAN2, TSPAN9, TTLL12, UBE2QL1, UGT3A2, USP33, UTP14A, UTP20, VASN, WDR4, WWOX, XKR4, YPEL3, ZFHX3, ZFP36L1, ZNF217, ZNF335, ZSWIM6, ZYX

Column: 41467_2024_51050_MOESM4_ESM.xlsx-ARID1A_EWS_codependent_coreset-FSTL1
Genes (14): APELA, ARID5B, CLDN1, COL6A1, FCGRT, IL1RAP, LOX, LRP1, PRR5L, SLC1A4, SNAI2, TNC, TOX2, XKR4
